Paper: PMC10777569
Source: Rummagene, which extracts columns of genes from supplementary tables. Genes are given as human symbols even where the study used another organism, and not in the table's order.

Column: 12943_2023_1924_MOESM12_ESM.xlsx-Sheet1-Supplementary_Table_S2_The_list_of_R-loop_regulators
Caption: and TNM stage (Fig. 1D and Figure S3G). The KEGG enrichment analysis revealed that 9**2**  Additional file 12: Table S2. The list of R-loop regulators
Genes (1182): AARS1 AATF ABCE1 ABCF1 ABCF2 ACACA ACADVL ACAP1 ACAT1 ACIN1 ACLY ACO2 ACP1 ACTB ACTR3 ADAR ADARB1 ADARB2 AGK AGO2 AGPS AHCTF1 AHCY AHNAK AHSA1 AICDA AIFM1 AIMP1 AIMP2 AIRIM AKAP17A AKR1B1 AKR1B15 ALDH18A1 ALDOA ALKBH2 ALKBH3 ALYREF ANKHD1 ANKRD17 ANXA2 ANXA6 AP2A1 AP2B1 AP2M1 AP3B1 AP3D1 APEX1 API5 APOBEC3B APOBEC3C APOBEC3D APOBEC3G AQR ARCN1 ARF1 ARF3 ARF4 ARGLU1 ARHGAP17 ARHGAP4 ARHGEF1 ARHGEF2 ARPC2 ASCC3 ASNS ATAD3A ATAD5 ATIC ATM ATP2A2 ATP5F1A ATP5F1B ATP5F1C ATP5MG ATP5PB ATP5PD ATP5PO ATR ATRX ATXN2 AURKA AURKB BAZ1B BAZ2A BCLAF1 BLM BMS1 BOP1 BRCA1 BRCA2 BRD2 BRD4 BRD7 BRD9 BRIX1 BUB3 BUD31 C1QBP C1orf35 CACYBP CAD CAND1 CANX CAP1 CAPRIN1 CAPZA1 CAPZB CARM1 CBX3 CBX5 CBX8 CCAR1 CCAR2 CCDC124 CCDC137 CCDC47 CCDC59 CCDC86 CCNT1 CCT2 CCT3 CCT4 CCT5 CCT6A CCT7 CCT8 CDC40 CDC5L CDC73 CDCA7 CDCA8 CDK1 CDYL CDYL2 CEBPZ CENPA CENPC CENPV CFL1 CGAS CHAF1B CHD4 CHEK1 CHEK2 CHERP CHLSN CHTOP CIRBP CKAP5 CLASP1 CLIC4 CLINT1 CLIP2 CLTC CLUH CMAS COIL COPA COPB1 COPB2 CORO1A CORO1C CPSF1 CPSF7 CRNKL1 CRYZ CS CSDE1 CSE1L CSNK1A1 CSNK2A1 CSNK2A2 CTCF CTPS1 CUL3 CUL4A CWC25 CYFIP2 DAP3 DARS1 DAZAP1 DCAF13 DDB1 DDB2 DDOST DDX1 DDX11 DDX17 DDX18 DDX19B DDX21 DDX23 DDX24 DDX27 DDX31 DDX39A DDX39B DDX3X DDX3Y DDX41 DDX43 DDX46 DDX47 DDX49 DDX5 DDX50 DDX52 DDX54 DDX56 DDX6 DECR1 DEK DENND3 DHX15 DHX16 DHX29 DHX30 DHX33 DHX36 DHX37 DHX38 DHX9 DIAPH1 DIMT1 DIS3 DIS3L DKC1 DNAJA1 DNAJA3 DNAJC13 DNAJC2 DNAJC8 DNMT1 DNMT3B DNTTIP2 DOCK10 DOCK2 DOCK8 DPYSL5 DRG1 DROSHA DSG1 DSP DYNC1H1 EBNA1BP2 EEF1A1 EEF1B2 EEF1D EEF1G EEF2 EEFSEC EFTUD2 EHD1 EHD4 EIF2AK2 EIF2B4 EIF2D EIF2S1 EIF2S2 EIF2S3 EIF2S3B EIF3A EIF3B EIF3C EIF3D EIF3F EIF3I EIF3L EIF4A1 EIF4A2 EIF4A3 EIF4G1 EIF4G2 EIF5A EIF5A2 EIF5AL1 EIF5B EIF6 ELAVL1 EMC1 EMD EMG1 EML4 ENDOG ENO1 EPHB6 EPPK1 EPRS1 EPS8 ERCC4 ERCC5 ERCC6 ERCC6L2 ERH ESYT1 ETF1 EWSR1 EXOG EXOSC10 EXOSC3 EXOSC4 EXOSC6 EXOSC9 EZR FAM120A FAM120B FANCA FANCD2 FANCG FANCI FANCL FANCM FARSA FARSB FASN FBL FBXO31 FCF1 FEN1 FIP1L1 FKBP3 FKBP4 FLG2 FLII FLNA FMC1 FMNL1 FMR1 FN1 FNBP1 FRG1 FSCN1 FTSJ3 FUBP1 FUBP3 FUS FXR1 G3BP1 G3BP2 GADD45A GAPDH GAR1 GARS1 GART GCN1 GEMIN5 GFPT1 GIGYF2 GLE1 GNAI2 GNAI3 GNB1 GNB2 GNL2 GNL3 GNL3L GOLGA2 GPATCH4 GRSF1 GRWD1 GTF2B GTF2F1 GTF2I GTPBP4 H1-0 H1-1 H1-10 H1-2 H1-3 H1-5 H2AC11 H2AC12 H2AC14 H2AC18 H2AC20 H2AC25 H2AC4 H2AC6 H2AC7 H2AJ H2AX H2BC1 H2BC12 H2BC13 H2BC14 H2BC15 H2BC18 H2BC5 H2BC9 H3C15 H4C1 H4C8 HADHA HADHB HARS1 HBS1L HCFC1 HDAC1 HDAC2 HDAC8 HDLBP HEATR1 HELLS HLA-A HLA-DQB1 HLA-DRB1 HMGB1 HMGB2 HMGN2 HMGN3 HNRNPA0 HNRNPA1 HNRNPA1L2 HNRNPA2B1 HNRNPA3 HNRNPAB HNRNPC HNRNPCL1 HNRNPD HNRNPDL HNRNPF HNRNPH1 HNRNPH2 HNRNPH3 HNRNPK HNRNPL HNRNPLL HNRNPM HNRNPR HNRNPU HNRNPUL1 HNRNPUL2 HP1BP3 HRAS HRNR HSD17B12 HSD17B4 HSP90AA1 HSP90AB1 HSP90B1 HSPA1A HSPA4 HSPA5 HSPA8 HSPA9 HSPB1 HSPD1 HSPH1 HUWE1 HYOU1 IARS1 IDH2 IFI16 IGF2BP1 IGF2BP3 IK ILF2 ILF3 IMMT IMP3 IMP4 IMPDH2 INCENP INO80 INPP5D IPO5 IPO9 IRF4 ISG20L2 KARS1 KAT8 KCNK1 KDM6B KHDRBS1 KHSRP KIF22 KIF23 KIF2A KIF5B KIFC1 KMT2A KNOP1 KPNA2 KPNB1 KPRP KRAS KRI1 KRR1 KTN1 LARP1 LARP4B LARS1 LBHD1 LBR LCP1 LDHA LETM1 LIG3 LLPH LMNA LMNB1 LMNB2 LOC102724334 LONP1 LRPPRC LRRC47 LRRC59 LSM14A LSP1 LTV1 LUC7L2 LUC7L3 LYAR MACF1 MACROH2A1 MAGOH MAGOHB MAK16 MAP1S MAP4 MAP4K1 MAPRE1 MARS1 MAT2A MATR3 MBD2 MBNL1 MCM2 MCM3 MCM4 MCM5 MCM6 MDC1 MDM2 MDM4 ME2 MED19 MEPCE METAP2 METTL3 METTL8 MFAP1 MKI67 MND1 MNDA MORF4L1 MOV10 MPG MPHOSPH10 MRE11 MRPL12 MRPS7 MRTO4 MS4A1 MSH2 MSH3 MSH6 MSN MTA2 MTDH MTHFD1 MTHFD1L MTREX MYBBP1A MYCN MYH9 MYL12A MYO1C MYO1E MYO5A MYO9B NAA25 NACA NAP1L1 NAP1L4 NARS1 NAT10 NCAPD2 NCAPG NCAPH NCBP1 NCF1 NCF2 NCKAP1L NCOA5 NDUFA9 NDUFS1 NDUFS2 NFAT5 NFKB1 NFKB2 NGDN NHP2 NIFK NKAP NKAPL NKRF NLE1 NLRP3 NMT1 NOC3L NOC4L NOL10 NOL11 NOL12 NOL6 NOL7 NOLC1 NONO NOP10 NOP16 NOP2 NOP53 NOP56 NOP58 NOP9 NOSIP NPM1 NPM3 NRAS NSA2 NSD2 NSUN2 NSUN5 NUCKS1 NUCLEOLIN NUDC NUFIP2 NUMA1 NUP133 NUP155 NUP205 NUP210 NUP214 NUP54 NUP58 NUP62 NUP93 NUP98 NVL NXF1 OAS3 OGG1 OTUD6B P4HB PA2G4 PABPC1 PABPC4 PAF1 PAFAH1B3 PAICS PAK1IP1 PARP1 PARP2 PCBP1 PCBP2 PCBP3 PCF11 PCNA PDCD11 PDIA3 PDIA5 PDIA6 PDS5A PDS5B PEG10 PES1 PFKL PFKP PFN1 PGAM1 PGAM2 PGAM5 PGK1 PHB1 PHB2 PHF2 PHF5A PHF6 PHGDH PHIP PIF1 PINX1 PIP4K2A PIP5K1A PKM PLCG2 PLD1 PLEC PLEKHO1 PLRG1 PMS1 PNKP PNN PNO1 PNPT1 POLB POLD1 POLDIP3 POLR1A POLR1F POLR1G POLR2A POLR2B POLR3A POLR3G POM121C POP1 POT1 PPA1 PPAN PPIA PPIB PPIG PPP1CB PPP1CC PPP1R10 PPP2R1A PRDX1 PRDX5 PRDX6 PRIMPOL PRKDC PRKRA PRMT1 PRMT5 PRP4K PRPF19 PRPF3 PRPF31 PRPF4 PRPF40A PRPF6 PRPF8 PRPS1 PRPS1L1 PRPS2 PRRC2A PRRC2C PSIP1 PSMC1 PSMC3 PSMD2 PSMD3 PSMD6 PSME1 PSPC1 PTBP1 PTBP3 PTPN1 PTPN6 PTPRC PUF60 PUM1 PUM3 PWP1 PWP2 PYCR1 PYM1 QARS1 RAB10 RAB11A RAB13 RAB15 RAB1A RAB1B RAB35 RAB7A RAB8A RAB8B RAC1 RAC2 RAC3 RACK1 RAD1 RAD50 RAD51 RAD52 RAD9A RAE1 RAI1 RALY RAN RANBP2 RAP1A RAP1B RARS1 RASAL3 RAVER1 RB1 RBBP4 RBBP6 RBBP7 RBM10 RBM12B RBM14 RBM15 RBM22 RBM25 RBM26 RBM27 RBM28 RBM3 RBM34 RBM39 RBM4 RBM4B RBM5 RBM8A RBMX RBMX2 RBMXL1 RCC2 RCL1 RDX RECQL RECQL4 RECQL5 REXO4 RFC1 RFC3 RFC4 RFC5 RFTN1 RIGI RIOX1 RNASEH1 RNASEH2A RNASEH2B RNASEH2C RNF168 RNF2 RNF213 RNGTT RNPS1 RPA1 RPA2 RPA3 RPF1 RPF2 RPL10A RPL11 RPL12 RPL13 RPL13A RPL15 RPL17 RPL23 RPL23A RPL24 RPL26 RPL27 RPL3 RPL30 RPL38 RPL4 RPL5 RPL6 RPL7 RPL7A RPL9 RPLP0 RPLP2 RPN1 RPN2 RPRD1B RPRD2 RPS10 RPS11 RPS12 RPS13 RPS14 RPS15 RPS15A RPS16 RPS17 RPS18 RPS19 RPS2 RPS24 RPS25 RPS27A RPS3 RPS3A RPS4X RPS5 RPS6 RPS7 RPS8 RPS9 RPSA RRBP1 RRP1 RRP12 RRP15 RRP1B RRP7A RRP8 RRP9 RRS1 RSBN1 RSL1D1 RSL24D1 RTCB RTEL1 RTRAF RUVBL1 RUVBL2 SAFB SAFB2 SAMD9 SAMHD1 SAP130 SARNP SARS1 SART1 SART3 SCAF1 SCYL1 SCYL2 SEM1 SENP3 SEPTIN1 SEPTIN2 SEPTIN6 SEPTIN7 SEPTIN9 SERBP1 SERPINB9 SET SETX SF1 SF3A1 SF3A3 SF3B1 SF3B2 SF3B3 SF3B6 SFPQ SFXN1 SH3KBP1 SIN3A SIRT7 SKIC2 SKIC3 SLC25A11 SLC25A12 SLC25A13 SLC25A3 SLC25A5 SLC25A6 SLC45A2 SLIRP SLTM SLU7 SMAP2 SMARCA2 SMARCA4 SMARCA5 SMARCAL1 SMARCC1 SMC1A SMC3 SMC4 SMC6 SMCHD1 SMN1 SMNDC1 SMU1 SND1 SNIP1 SNRNP200 SNRNP40 SNRNP70 SNRPA1 SNRPB SNRPC SNRPD1 SNRPD2 SNRPD3 SNRPE SNRPF SNRPG SNRPN SNU13 SNW1 SON SP1 SP110 SPOUT1 SPTAN1 SPTBN1 SQSTM1 SRBD1 SRP14 SRP68 SRP72 SRP9 SRPK1 SRPK2 SRPRA SRPRB SRRM1 SRRM2 SRSF1 SRSF10 SRSF11 SRSF2 SRSF3 SRSF4 SRSF5 SRSF6 SRSF7 SRSF9 SSB SSBP1 SSRP1 STAG1 STAG2 STAT1 STAU1 STAU2 STIP1 STK10 STOML2 STRAP STRBP STT3A STT3B SUPT16H SUPT5H SUPT6H SUPV3L1 SURF6 SUV39H1 SYNCRIP TAF15 TAOK3 TAP1 TARBP2 TARDBP TARS1 TARS3 TBC1D10B TBL3 TCEA1 TCERG1 TCOF1 TCP1 TDRD3 TENT4B TERF1 TERF2 TFAM TFG TFRC THOC1 THOC2 THRAP3 THYN1 TIAL1 TLN1 TMEM214 TMPO TNFAIP2 TNIK TNRC6B TOP1 TOP2A TOP2B TOP3B TP53 TPI1 TPR TPX2 TRA2A TRA2B TRAF1 TRAIP TRAP1 TRDMT1 TREX1 TRIM25 TRIM26 TRIM28 TRIP4 TRMT2A TSLIG3A TSLIG3B TSR1 TTF1 TUBA1B TUBB TUBB4B TUBG1 TUFM TXLNA U2AF1 U2AF2 U2SURP UBA1 UBAP2 UBAP2L UBE2B UBTF UFL1 UHRF1 UPF1 UPF3B UQCRC2 USP10 USP36 USP39 USP42 USP7 UTP11 UTP14A UTP15 UTP18 UTP23 UTP4 UTP6 VAPA VARS1 VASP VCP VDAC1 VDAC2 VDAC3 VIM VRK1 WARS1 WAS WASF2 WDR12 WDR3 WDR33 WDR36 WDR43 WDR46 WDR55 WDR6 WDR74 WDR75 WRN XAB2 XPO1 XRCC5 XRCC6 XRN1 XRN2 YARS1 YBX1 YBX3 YLPM1 YTHDC1 YTHDC2 YTHDF2 YTHDF3 YWHAE YWHAG YWHAQ YWHAZ ZBTB24 ZC3H11A ZC3H15 ZC3HAV1 ZCCHC17 ZFR ZMYND11 ZNF207 ZNF280C ZNF326 ZNF346 ZNF512 ZNF593 ZNF598 ZNF616 ZNF668 ZNF800 ZPR1
